Gene lists read by software from the paper's tables and supplementary files (Rummagene). Names were converted to human gene symbols, whatever the organism studied; row order is not kept.

Genes (5): ALAS1 HAO1 LDHA TTR PCSK9
Column: pharmaceutics-17-01502.nxml-Table_7-Target_Gene

Paper: PMC12655160
